Paper: PMC4196244
Gene lists read by software from the paper's tables and supplementary files (Rummagene). Names were converted to human gene symbols, whatever the organism studied; row order is not kept.

Column: v1.xml-Table_2-Transcript
Genes (38): IQGAP1 FCGR1A CD93 ADM PILRA SLC16A6 NAIP RNASE2 CKAP4 ENTPD1 CYBB DUSP1 PLBD1 BST1 S100A9 CA4 BCL6 PYGL LTA4H SPIDR S100A12 IL13RA1 CD163 VCAN TLR2 CD36 MMP9 APLP2 FOS NPL ORM1 ETS2 S100P ARG1 CCR7 H2AC18 FPR1 LY96

Column: v1.xml-Table_4-Transcript
Genes (6): DUSP1 PLBD1 BST1 VCAN FOS FCGR1A
